Paper: PMC12080367
Source: Rummagene, which extracts columns of genes from supplementary tables. Genes are given as human symbols even where the study used another organism, and not in the table's order.

Column: nr-36-467.nxml-Table_1-Symbol
Genes (11): CCL25, CCL28, CCR2, CCR3, CCRL2, CX3CR1, CXCL1, CXCL5, CXCR1, CXCR5, XCL2
